Source: Rummagene, which extracts columns of genes from supplementary tables. Genes are given as human symbols even where the study used another organism, and not in the table's order.

Genes (6): COL6A1, POMGNT1, TTN, RYR1, DMD, NEB
Column: 13059_2021_Article_2507.nxml--Gene
Caption: analysed RNA sequencing data from patients with rare muscle disorders from Cummings et al. [**1**]  List of variants detectable by MINTIE from Cummings et al. [14] rare muscle disease dataNEBCOL6A1RYR1POMGNT1TTNDMD

Paper: PMC8532352
